Paper: PMC12494647 (part 7 of 8)
Source: Rummagene, which extracts columns of genes from supplementary tables. Genes are given as human symbols even where the study used another organism, and not in the table's order.

Column: 10519_2025_10233_MOESM1_ESM.xlsx-S20_preeclampsia-Unnamed_1
Genes (1652): GPT EFNA5 GNRH2 TPSB2 MFAP4 CDKN1B ESM1 OSMR HDGF NOG RNASE3 C1orf198 KIR2DL3 SH3BGRL2 PLA2G12B GAA WFDC1 PEBP1 LYPLAL1 MCF2L POMGNT2 GMDS AKR1C3 PXDN CX3CL1 MSMP DSG2 SMOC2 INSL5 LMAN2L LYN DNAJA4 PGM1 FAM151A ACOT8 TEK POGLUT1 NNMT APOA5 SERPINF2 PCOLCE2 LRP12 PRG3 EGLN1 AMY2A ZG16B ADSS1 CHMP2B NLGN1 MAN1C1 LGALSL LYVE1 IDI1 RSPO4 IL17RA ABL2 SOSTDC1 ROR2 ANGPT2 C9 ENPP7 SORD UGDH THBS4 TIMP3 LRRC32 BLVRB THBS1 GDI2 IL2RA TAGLN2 FBLN5 TTL GPC6 LILRB1 PLAU MYOM2 NEO1 ADA2 PSAPL1 SEMA3E MIF MTHFSD DCXR PF4 RIGI CHIT1 CRTAC1 GNPNAT1 IL36R ADI1 IGSF3 IGF1R CEMIP2 UNC5D GNLY CHST11 CREG1 PCSK2 GPCPD1 LY9 METAP1 SNX1 GUK1 IL17B SLITRK1 SUB1 UAP1 PGP DKK3 TSTD1 TCL1A JUND KNG1 MUSK AMIGO2 GPC1 SLAMF7 UBASH3B SIGLEC12 PMM2 PLOD3 COMP SPINT3 ATF6 NID1 PROS1 CRISP2 RIDA PDGFRA DPT DBI LILRA4 CLEC4G NT5E SAA2 FKBP1B CFD POLI CCL18 CLIC5 STAT6 NAGK ARHGEF25 FLII FSTL4 CCL25 ACBD6 SPINK1 ENTPD1 LGALS8 APOB NMT2 ISOC1 GP1BA PRCP TNFRSF1B RAB21 RARRES1 PPT1 CD274 ACE RNASE6 ARF4 ADH4 SELPLG TG PLXNC1 CREB3L4 PDE4A LILRA6 SERPINB13 AARS1 IDH1 DUSP28 CLEC3B CLEC12A MAPKAPK2 ASPH CNP CD33 CCL4L1 BDNF RAP1GDS1 GLB1 CNTFR DLK1 C3 ASRGL1 UPP1 SCIN HGF FAM234B TFRC DPP7 THBS2 CCL22 PZP DDT POGLUT3 CSF2RB TNFSF14 SCGB3A1 ANTXR2 TFF1 KIAA2013 KLK13 B3GLCT F7 CALCB C1QL1 SV2A IL11RA CD7 BPIFA2 CYB5R2 SERPIND1 CCL14 CA11 GREM2 WFIKKN1 CRNN ART4 AKR1A1 C1QTNF3 FGFBP3 GLRX2 TLR1 UBE2C MATN2 LIMA1 FABP4 UGT1A1 RRAS2 LDHB CRIPTO ACADM MAPRE1 IL16 POFUT3 APOH SERPING1 MAP3K3 BPHL FAH GDF15 ENG BDH2 NUDT2 RTN4R GMPR CERT1 FAIM LGR5 CCL3L1 NAXE EMILIN3 KRT5 VTA1 FAM162A TK2 TLR3 CD163 HOMER2 BST1 HINT1 GFRAL ENO2 PPP1R14A ARL3 GALNT16 LIPN NT5C ICAM5 POR IFNLR1 EBI3 UNC5B GLRX IGFBP3 GCLM CFH APOL1 SPINK2 EHBP1 FJX1 NOTCH3 IGFBP5 MYORG TNFRSF6B COLGALT1 NTN1 OLFM1 HRG DPY30 SUMO3 EFNA3 LILRA3 GLTPD2 PRDX1 LCN1 IL20RA ZFAND1 H6PD RFESD ARPC1B CCM2 PDLIM4 C8G PROK2 GSTM1 CCL3 PTEN AGFG1 KCNAB2 STC1 VASN SIGLEC14 NME2 CHI3L1 HS6ST3 IGFLR1 CD5L LGMN TREML1 PNP MANBA GOLM1 PLG KIT GMFG MGAT4C CST7 LGALS2 SF3B4 SPINT2 MAP2K1 PLXNA1 TMEM132D MLN NME4 ACAP2 AGRN STAT3 DEFB1 INHBB MOB1A RSPO1 IGSF8 LDLRAP1 SERPINA5 TAX1BP3 SERPINB5 ANKRD27 B3GAT3 INPP5B ADK RELT ATP1B2 CXCL11 SPON2 BCAM ITIH3 SPHK1 APOA4 STX7 TNFRSF1A KLC1 LMAN2 TRIM3 SHBG NCAN GRAMD1C B4GALT2 UNC45A GAS6 TNFSF15 LRIG1 LRRC4C CDHR5 LILRB2 ANXA2 MRC1 FCN3 SIGLEC6 KREMEN1 EGFR HSPA13 ANGPTL1 FTL SERPINA10 CD36 PUS1 CCL8 CCDC126 SIGLEC9 PTPN9 GFRA2 HPGDS BTNL8 KPNA6 SPINK5 SIRT3 NUDT9 FCRLB RBM17 ITPKA KYNU SCGN ULK3 RBP4 MAX PCOLCE CPLX1 ANXA5 ABLIM3 HBEGF PROC PDE3A FKBP2 GALNT13 FCN2 TMEM190 AKR1B1 RMDN1 PRKCB CD48 CHST9 TREML2 CD160 SRA1 JAG1 NAGLU TCN2 WARS1 KDR CCL17 CBR1 TALDO1 SELE DCTD CTSS PPIC CARD9 HBZ REXO2 ENPEP HEXB EDIL3 PCSK9 IDUA FOLH1 LRRC4B CPNE1 NAAA AGAP2 CPB2 CLSTN1 KLK11 QDPR FOXJ2 SEPTIN11 PSG4 CSK NQO2 CLEC4C ANG CCL21 TGFBR3 LILRA5 EFNB2 LEFTY2 SPATA20 TCEA2 IGLL1 MMP12 PDE5A NT5C3B C7 NTNG1 C1QC TESC A4GALT UBE2N CCL11 APRT EVL LRP4 PREP MASP1 PLEKHA1 GALNT3 VIT ATRN SEMA4D PDCD1LG2 OXSM RBP5 APOA1 PTGFRN MSMB SFTPD ADAM23 TLL1 CYRIB TNFAIP3 PRSS1 NSF DLD FGG CCNH HAPLN1 HSP90B1 ALAD COL6A3 ANGPT1 HEXIM1 C1QTNF9 PRDX6 ISCU PBRM1 GMPR2 HS6ST1 CA8 CPLX2 CFI ALKBH3 WWOX CPZ RARRES2 LPO FN1 CLEC1B TIMP2 MMP10 SH3GLB2 APOBEC3G GNMT EPHB6 FGFRL1 CBLN4 LAG3 UBLCP1 IL7R ACVRL1 ARSK SERPINB1 CRELD1 COL18A1 ST8SIA6 LY75 G3BP1 TEC SPP1 CHGB PDGFC RAB2A IFIT3 FAM3D CRLF1 IL18RAP HEXIM2 CHGA CCL7 B3GNT2 MMP16 RGMB HIBCH SIGLEC7 IGLON5 ERAP2 ECI2 PF4V1 SULT1C2 MYOC AMY2B ARFIP1 BRSK2 CFHR4 APOF HGD GRAP IGFALS MGAT2 CHI3L2 IRF2 EIF1AD AS3MT SFRP1 LILRB5 CETN3 NMRAL1 SPOCK3 ARHGAP45 EPHB2 ENPP2 AFM IFNAR1 RECQL ADAMTSL1 COMT SERPINA11 CA13 KIRREL2 CDH5 DNER LRP11 DNAJB11 HTN3 DEFB104A MTFR1 RIPK2 DNAJB4 RAD51D AKR7A3 EGFLAM SULT2A1 APP UNC5C EREG VWA1 TF LOXL3 NCF1 CLPS BPGM PRMT3 BIN1 DNAJC30 HAGH PGLS COL6A2 ASPN PLAUR EFEMP1 TLE5 DARS2 CINP PMVK SERPINA9 GATM FHIT MMP1 TIMD4 CLN5 CST2 BTD CPB1 NLGN2 A2M A1BG ALDH6A1 RFK MDH1 SERPINE1 FGFR1 ENPP6 REN CHST12 MCL1 LYPD3 SMAP1 HABP4 QSOX2 FCRL6 TIGIT GREM1 MPO CALB2 NPL RPN1 POFUT1 PYY DAPK2 THSD1 TIRAP PRSS3 NTN4 RPS6KA1 RHOC DNAJB12 HAVCR2 CELA2A VPS26A GBP2 LRP8 CAT KIAA1549L DTD2 BCL10 REG1A PARK7 BMP7 SEMA3G PAK4 MCEE NRP1 GLUL CCL16 USP15 S100A4 MFAP2 IGF2R IDI2 MYBPC1 VWA2 CDCP1 CTSF BID ST3GAL6 APEX1 INSR PPIE ADH6 TGM2 UST FTCD MXRA7 MARK3 RRBP1 SPHK2 EFS ATXN3 CXCL16 LDHA SIRPA SLITRK5 PDIA5 GP6 CD200R1 CHRDL2 PDK1 CXCL6 SNX8 MAPRE2 PPP1R1A IL2RB DARS1 S100A16 DKKL1 NSFL1C LAMC2 ERO1B ROBO1 BCAN CRYBB1 IFI16 CHAD ITLN1 MRE11 TP53I3 CDH17 OBP2B FGFBP1 SDSL CTSE PCYOX1 LSAMP TMEM132B FLT4 HPCAL1 ROR1 HDHD2 SNUPN PPCS KLB TRIO CLSTN2 NT5DC3 PDLIM1 S100A14 PLXNB2 LANCL1 SHH COLEC12 ECM1 RNASET2 IL1RN GSTT1 STIM1 TNFRSF17 ATOX1 PLTP ARHGAP25 DAPP1 KLK7 IL27RA ARSA PDCD5 SPINT1 TXNL4B CHL1 COL6A1 CILP2 LEAP2 GRAP2 NPW FABP1 GSTM3 SMOC1 HSD17B14 LCN2 LEPR IGFBP6 NMB GPX7 CST5 AP2A2 PTPRJ NELL1 MPPED2 ITIH4 RAB31 IL12RB1 FMOD USP8 COL9A1 CA12 SMPD1 IL5RA HSF1 BPNT1 SH3BGRL3 VAV1 CDNF PIGR MFGE8 SAR1A ICOSLG ENTPD5 EPHA1 CD58 TXNDC15 P4HB GABARAPL2 SCARA5 COLEC11 MIA SERPINA4 SERPINA12 DEF6 CD8A PDCD6 RRM1 PTPRU FAM177A1 CLINT1 CHCHD10 HSD17B7 TREM2 MGAT1 SELENOW CST1 TPP1 IL22RA2 SVEP1 ARL4D CMBL IL22 LILRB3 ACAA1 PIP RCN1 OAF AKR1C4 GNPTG C1orf56 UGT1A6 DLK2 TGM3 PRXL2A PLXDC2 HDHD3 CFHR1 KRT1 AKR1D1 GC LARGE1 RABEPK MATN3 PSG5 SPART HNRNPAB MFNG CCL19 TNFRSF11B CD14 CROT ADAMTSL2 CNDP1 INHBC SPINK7 FAM20A PSME1 NECTIN2 GLYAT LAP3 TCN1 CASS4 ACBD7 PRSS57 APOE DNAJB14 PELO KLK12 LGR4 AP1G2 CXCL5 APOL3 SPINK6 TBCE FCER2 LCP1 NTM TNFSF13B LAYN TMEM132C FBP1 CCL28 SNCA GLIPR1 FSTL1 DNAJC17 FOLR2 BTN3A3 XCL2 PLD3 DBNL TFF3 SOD3 ADGRF5 CNPY3 EPHA5 PCDH9 CD300A SPINK4 MTMR6 ERN1 MTHFD1 IDO1 PDXK HPSE FSTL3 FGR GLIPR2 PTHLH GKN2 CD4 PXYLP1 TPSAB1 COL1A1 B4GALT6 SEMA6A AZGP1 TAC1 SERPINE2 KLK8 PDGFRB LTF PLEKHA7 PSAT1 DCTPP1 IRF3 TMEM132A GRHPR DUT QPCT ENPP5 CPN2 NCR1 WIF1 CPA4 PRSS2 GZMK NETO1 NUDT12 GORAB NPPA MDGA1 CTF1 ADH7 MESD PRSS22 OMD NAP1L4 NOTUM ENTPD6 HYAL1 SCARF2 GIP IGFBP7 PSMB1 CAMP CHST15 LRRTM2 CAPN2 GSTA1 TGM4 IFNL3 PCDH10 AHSG C1QTNF5 PMEL MMP13 FCRL1 ACAT2 NECTIN4 WFDC5 TMEM106B NIT2 F5 MUC16 SLAMF6 CNTN1 CD55 LHB ANGPTL3 CCDC80 SMPDL3A FKBP7 ANXA4 APLP2 CRHBP GRN NHEJ1 GSN AMY1A NAE1 SCUBE3 PFKM EPO ARG1 SYT11 PSG3 SLIT2 PLA2G2A GZMA HAPLN4 GAS1 PLAAT2 F13B LILRA2 IVD WFDC2 CEL SAT2 YWHAE IL6ST MAGI2 LRIG3 NCAM1 PC PKP2 APCDD1 ACP1 FRZB DOC2B SERPINH1 LACRT FASN PEAR1 FIS1 S100A12 TNFAIP6 GCA HP NPTXR C4BPA MET MTPAP NUDCD3 PPFIA1 ROBO2 SULT1A3 HAVCR1 DKK1 PSMB4 OLR1 DECR2 ALDH2 GSTO1 DSCAM NTF3 MGP NID2 MAPK3 ITIH1 CR2 SLITRK6 GHR SEMA4A MAPK12 VOPP1 MAP1LC3A SEMA5A A2ML1 SLPI PARVA CYB5A HSPG2 EIF2B1 PCBD1 KYAT3 ADIPOQ IBSP PCBD2 IL10RB DTX3L FLRT3 CBLN1 IFNGR2 SERPINB8 PLEK CCL5 PTPRS RNPEP ADGRE2 ST3GAL1 ACOT13 FAM171B GLCE SECTM1 PKLR RGS18 SERPINB4 PENK ACP5 FGF2 DSC2 KLRB1 FH GFRA1 CYB5D2 ANXA11 RTN4IP1 CBL TXNDC5 MAPK8 SELP C1RL THG1L NPNT FOLR3 CCS PSG9 MANEA CRYGD MYO6 LDHC HK2 ELMO1 PECR BOLA3 MMP7 SORCS1 PRPSAP2 FGFR3 S100A9 BTC SHMT1 NT5C3A GSTM4 GLO1 STAMBPL1 CCDC134 OGN C6 S100A7 UROS FOXO3 TIMP4 GBP1 DPEP1 CST6 ART3 GGH FAM3B CFHR5 MINPP1 ASF1A CD59 PCNP ALDH3A1 SIRPG APOC3 PI3 ARSB FUT3 C5 CASP3 PLA2R1 GSTZ1 GPC5 FCMR DDC ICAM4 SEMA4C LINGO1 EPHA10 PDGFD TMEM9 GSTP1 ZYX CPXM1 NBL1 CD46 VEGFC ADAMTS5 TNC ELANE PLCG2 MAPK13 CPM MMAB FABP2 BMPER ENGASE BPI CCN4 EDAR HSPB1 RALB FLRT2 CPQ CAPG RETN MAD1L1 IL33R CEACAM8 NANS CD109 KLK14 GRPEL1 RAB6B GZMB FUT8 NAPG SFTPB VEGFA NUCB1 TAPBPL PLCG1 CTRB2 RRM2B DCLK1 ECHS1 CRP CDON APOC1 CTRB1 PTK7 CD200 PTGR1 SIGLEC1 MAP2K3 ETFA SERPINF1 PATE4 NRP2 DDOST POLM SPARC BOC CLEC11A STX8 CXCL9 CMPK1 AIF1L MSR1 POSTN NTRK2 PGLYRP3 THYN1 ACP6 PRSS8 BPIFB1 WFIKKN2 PDGFRL APMAP FCGR2B XRCC4 MBL2 ERBB3 PPA1 OMG AGT CRTAM PCSK7 YWHAB WBP2 B4GALT7 GUCA2B PIK3CG TSG101 RBP7 RNASE2 ALPG DNPH1 SH3BP2 SOST CXCL10 LUM MATN4 HEBP1 MANSC1 NAGPA IL1R2 CR1 CD72 COCH TWSG1 PGLYRP1 LRRTM4 SYK SAA4 MAN1A2 SIAE MDK CD209 CSRP1 FER ADH1A CNTN4 CADM1 RAB2B PLA2G7 DTD1 NDE1 PDHX SWAP70 MMP8 ADGRG1 CNTN5 BCHE IL1RAP EPB41 TNFRSF21 MLYCD SERPINA1 PHPT1 ARRB1 CA1 ITIH2 ARG2 PRTN3 IGDCC4 ISG15 SELL GP5 MX1 OLFM2 RSPO3 CTSZ CRADD MRC2 SLITRK3 EPHA2 OPCML RBP1 PLXND1 GLRX3 DPEP2 NADK VIM MDGA2 REG3A S100A2 ESAM CCL23 CD68 LECT2 DOK2 NCAM2 TPST2 SCARF1 ERLEC1 AOC1 CXCL1 FGL2 MVD IL6R EPHA4 GSR ASGR1 LGALS3BP SCO2 IL9 FCGR2A NFKB1 PMM1 HMOX1 CSGALNACT2 VSIR GPNMB ST6GALNAC6 PRKCSH TNFRSF19 ACYP2 AMBP QPCTL BPNT2 VWC2 FETUB KRT20 FUT5 FCGR3A NEGR1 AGRP NRXN3 MTHFS ADAMTS13 PLOD2 STX1A PSAP CKMT1A PDCD6IP HMG20A NOTCH1 CTSB CALCOCO2 GAPDH REG3G COL10A1 DEFB4A UBXN2B IL12B S100A6 IHH OLFML3 OXT NT5C2 GFER COL3A1 VNN2 RET C1S HTATIP2 UROD PGM2 RTP4 F11 TGFBI DNAJB1 DLL1 PRPSAP1 KL SEPSECS ISLR2 CLMP ASIP EPHB1 CCL27 ALDH1A1 GDF7 TINAGL1 CRAT IL18R1 GCKR FCN1 CTSD FGF23 IL17RD CHST4 SDCBP2 UBE2F VAT1 CARHSP1 ITPA UXS1 NRCAM PRKCA NMRK1 CA3 CBR3 CXCL12 TNR SNPH APCS HBQ1 ACY1 NISCH HS3ST3B1 PKDCC COL15A1 PNKP C1R SRL COL28A1 PLXNA4 IL1R1 LRPAP1 NMT1 CNN1 SPOCK2 OLA1 CNRIP1 FCGR3B NFASC INHBA LGALS9 NUDT5 VTN TMEFF1 ST13 NTRK3 FYN CST3 CSF1R MMP9 FAS IMPA1 TNFSF12 TARS1 ENDOU PGLYRP2 TFF2 ENO3 METTL24 IGFBP1 IL15RA SDF2 TNFAIP8 MTRF1L B4GALT1 CRYZ MTHFD2 PPP2R5A PACSIN3 MPST SNAP29 PPIL1 MGAT4B GXYLT1 LRP10 CD300C FAM20B PPID ADM2 ERAP1 TXNDC12 CCN5 MANF CTSO PLAT NDRG3 ALDOC TYRO3 CFHR2 NPPB COLEC10 SIGLEC5 VWF LGALS4 UCMA CST4 SRGN OLFM3 FBLN1 KLK3 TREM1 SPARCL1 ARB2A FGL1 NPTX2 HHIP SFRP4 SCG3 B3GNT8 BMP1 FAP GUSB BOLA1 NDST1 DYNLL2 EPHB4 PTN HTRA1 FCRL4 COL2A1 OAS1 CTSH PAM LBP LYZ REG4 DHX58 CNTN2 TFPI2 REG1B KLKB1 LGALS3 CD86 F2 RGMA SMAD1 PYGL SEZ6L MANSC4 PNLIPRP1 PSG7 STARD5 LCT CRABP2 ACAN B3GALT6 SEMA6B SEC22A CNTNAP2 ITIH5 AKR7A2 NQO1 TWF1 CPOX ASL ADAM22 CTSV SAA1 ALCAM FBP2 GZMM HGFAC TRDMT1 DTYMK NPTX1 SIRPB1 HMGCS2 CAMK2D HMBS TMEM106A MMP2 CRISPLD2 DMKN GSS LIFR CA10 SBDS PPA2 KLK10 CACYBP MMP19 ADH1C MAPK9 PRSS27 CCL15 IRAG1 SCUBE1 SPON1 RAB22A RPIA F10 IFNGR1 CA6

Column: 10519_2025_10233_MOESM1_ESM.xlsx-S21_sporadic_miscarriage-Unnamed_1
Genes (1641): CAPN2 MTRF1L SCGB3A1 TFF2 POGLUT3 IVD PLXND1 FJX1 ERAP1 TLR3 MMP1 ADAMTS5 LRP10 NPTX1 GSN COL28A1 NANS C1QTNF3 A2M PGM1 FYN VPS26A CFHR4 SPINK7 PPA1 RMDN1 PCNP CRISP2 PUS1 USP8 PBRM1 VEGFC PATE4 FUT5 VASN CFD ENDOU CAPG MMP2 PRPSAP2 NPNT INHBC HINT1 SIGLEC1 PC TMEM190 KYAT3 ACE TREML2 GFRAL FGF23 APOE SLPI DLK2 CTF1 UBE2C PLA2G12B SYK HAPLN1 DBNL NAGK COLEC12 BCAM PMM2 CTRB2 FH EPHB6 LANCL1 STARD5 EPHB1 DPY30 TINAGL1 ANXA4 LGR4 IL33R NDRG3 RNPEP MAN2B2 CLMP GP6 FGFR1 B4GALT7 PGP SPARC TCN2 ADA2 FGFBP3 PRSS8 CNTN5 OLFM3 ERO1B THSD1 IL17B PROS1 CLN5 RAB21 PSAT1 CDH17 NPTXR LYZ COL9A1 SELPLG SWAP70 PCSK7 GP5 REG3A FN1 LRRTM4 ERN1 TNFRSF17 NPPB IRF2 CCL11 TNFRSF19 DLL1 HEBP1 LSAMP APEX1 CA1 NRCAM MAPK9 LIFR FCRL3 LYVE1 ITPKA LYPD3 SERPINE1 RECQL NT5C3A FAS FLRT2 PXDN KLC1 PLG GIP FAM234B GRAMD1C C1orf198 GSTT1 MTHFD2 APOA5 IL6ST SAA4 CBR3 PMEL SERPINF2 NUDT2 NETO1 COL1A1 TMEM9 GBP1 ARHGEF25 HABP4 HTATIP2 OLR1 PRCP HYAL1 FSTL1 LMAN2 PPA2 GZMM ASPN CPOX CCDC134 EBI3 TREM2 ATRN TNFRSF11B GRAP S100A4 ACY1 CREB3L4 MGAT1 ULK3 KREMEN1 CLEC4G CFHR5 MYBPC1 UNC5B CD7 SEMA4A NID2 A2ML1 TXNL4B STX7 GLB1 DNPH1 PTK7 CCL3L1 SPATA20 RBP4 PSAP PNP CLEC11A OLA1 CPA4 NPTX2 MTHFD1 BPNT2 TNFRSF1A FKBP7 PSG3 CST5 PCDH10 TWF1 CCL3 ANXA5 ANGPT1 LINGO1 SERPINB1 ICOSLG RAB2B BPIFA2 DEFB104A FOLR2 HBQ1 EGLN1 ALDH2 PNLIPRP1 HGD GKN2 PTPRU BMP7 TG CST3 IL36R SPP1 PGLYRP1 ACP5 IL9 THYN1 UGDH ANXA11 EFS S100A16 ERBB3 RTN4R UXS1 ZG16B PMVK SEPSECS GATM GSS C1QTNF9 CRLF1 TYRO3 ADAM23 SIAE DSG2 SHH CD86 DMKN CCL7 CCN5 APCS TEC CXCL6 IL5RA MANBA NUDT12 SULT1A3 A4GALT CCDC80 FLRT3 NFKB1 SLITRK6 DCLK1 CCL18 TMEM132B TP53I3 SCARA5 DTYMK TPST1 EFNB2 DNAJB14 MX1 SIGLEC5 KRT5 DTX3L ENO2 CCL28 MPO GREM1 PGLYRP3 LILRB5 HSD17B7 TAC1 LY9 MBL2 ICAM1 C1QC LGALS8 PHPT1 CALCB IL12B MYORG RBM17 DLK1 TAGLN2 MAP1LC3A IL22 A1BG CD46 HBEGF CD14 LIMA1 UGT1A1 TEK COL3A1 FOLH1 FCN1 BCHE VAV1 PCBD2 CCL17 APOBEC3G CRISPLD2 HIBCH REXO2 IRAG1 CRHBP FCRL4 KLK13 CLIC5 FBLN1 RSPO1 PKP2 PSG5 GLYAT ELMO1 NSFL1C SBDS TIMP2 WWOX SERPINB13 FUT3 SCG3 ATXN3 COL10A1 NRP2 CFI ISLR2 PDK1 DKKL1 SERPINF1 F10 GRPEL1 PI3 CPB2 CTSZ ACVRL1 CINP MAPKAPK2 IMPA1 ANKRD27 GUCA2B NMT2 RBP5 ROBO2 MAPK13 TIMD4 FAM20B PDCD1LG2 PACSIN3 MFGE8 NUDT5 MGAT2 NID1 PLOD3 DNAJB4 F7 CCL21 OGN FTCD SERPIND1 SEMA6B CLINT1 CRYGD SEC22A COLEC11 GSTM4 LEFTY2 TMEM132A FAH PLEK PTPN9 ARFIP1 NCAN CHL1 WFDC5 HSD17B14 KLRB1 AHSG ARL3 SHMT1 LY75 STAT6 PDHX DYNLL2 HPGDS LBP COL18A1 FGL1 EPO TLL1 FLII FETUB NAP1L4 NTNG1 AMY1A CFH TNR TCN1 RRM2B GLO1 PDGFRB METAP1 GABARAPL2 POMGNT2 BDH2 GXYLT1 DARS2 IGLL1 FKBP1B SRGN IGFALS PLAAT2 GAA UPP1 PARVA FGG ADH6 CCL25 WFDC2 GMPR2 SAA1 PLA2G2A CLPS C1QTNF5 NLGN1 PLAT CPN2 HAVCR1 FCN2 RRAS2 PRSS27 AKR1C4 ADM2 LDHA HTN3 PRKCB ATP1B2 UNC45A DBI VNN2 SEMA3C SCO2 AMY2A TREM1 YWHAE NSF IGFBP5 FAM3B CD68 COMT KYNU TMEM106A ALPG RET TLE5 RNASE2 GALNT16 GFER GAS1 TIGIT KIT PEBP1 LGALS2 SELE HHIP ARSA LILRB3 SELENOW LHB BTC IGLON5 TNFAIP3 NOTCH1 IGFBP3 GRN JUND GBP2 TBCE FER SIGLEC6 GUSB SH3BP2 KIAA2013 REN PPID MMP8 EPHB4 GPCPD1 FIS1 NEGR1 ADGRG1 BTNL8 GRAP2 PRG3 RTP4 OXT ACADM MATN3 FBP2 CDKN1B OAS1 CNTFR THBS4 NCF1 SPINT2 IL15RA GNLY SCARF1 UAP1 FAP CD4 NUDT9 CA6 B3GAT3 GCKR APOC1 CD300C PNKP CLSTN1 MMAB LUM SCIN APP PPCS RHOC DKK1 POFUT3 CNTN1 FCRLB VTN APOF FCRL6 VAT1 CHST4 UBE2F DAPP1 LRP11 MAPRE1 TNFSF12 ERLEC1 PDLIM1 HDGF PDXK ACAN SH3BGRL2 TMEFF1 PLEKHA7 LDLRAP1 SMOC2 KPNA6 FLT4 PSME1 GSTZ1 RABEPK APOA4 PCDH9 SLITRK1 TFF1 DARS1 CD58 SDCBP2 AFM MAD1L1 MCL1 PRTN3 CACNA2D3 RETN LRPAP1 MMP13 FKBP2 LAG3 IL2RB KIR2DL3 NAAA SF3B4 MVD ALDH6A1 ART4 LRRC32 PLA2G7 ICAM4 RRBP1 MUC16 NRP1 BTN3A3 ANGPTL3 GRHPR SHBG S100A7 PDIA5 LCP1 ENO3 PPP1R1A CD36 CLEC12A HRG SLAMF7 PGLYRP2 CMBL CCL22 RAB22A NPPA IL16 FGFR3 KL NMRK1 S100A6 AGAP2 LRP4 RNASE6 SERPINE2 DCTPP1 IGFLR1 DNAJC17 SERPINA5 ENTPD6 TSTD1 TK2 CD48 TNFSF8 CCL5 NT5C2 FAM3D SMPDL3A IFI16 NAE1 PPT1 APOH NUCB1 SIRT3 SPINK2 ALCAM RIPK2 PRKCA FBP1 FGL2 BTD GLIPR1 COLGALT1 PCBD1 GGH HSF1 STX8 OBP2B DTD2 OPCML CPXM1 FTL FGFBP1 DPEP1 RGMA MMP9 EDIL3 PLEKHA1 COL6A3 CDNF HEXB RELT LDHB HAGH CTSE ISCU INPP5B MAP2K3 ANTXR2 NHEJ1 UNC5C CRYBB1 EHBP1 COLEC10 NTM TGM4 TRDMT1 GSTO1 ART3 CRTAC1 MLN MAN1C1 CRAT STC1 CCL16 ATF6 CCNH PIP POGLUT1 PSMB1 SNX8 CD200R1 HS6ST3 QPCTL CBLN1 FCGR3B FGF2 MRE11 CTRB1 PF4V1 PEAR1 LILRA2 APMAP CELA2A EPB41 C9 ADAMTS13 CA12 DPT WBP2 SDF2 ADI1 SPON2 MUSK CA10 GDF15 ESAM CDCP1 CXCL11 SMPD1 TGFBI KRT1 SEMA5A IL7R WFIKKN1 AGRN DNAJB12 S100A2 BDNF HAPLN4 MANSC4 BMPER QPCT SPINK6 FCGR3A LYN NOTUM FSTL3 INHBA SCARF2 CRNN NAGLU PDCD6 ZFAND1 CD274 SNX1 AMBP SERPINB4 POR PRSS22 PPP1R14A CNP ITLN1 GUK1 CTSH PPIL1 ADSS1 GMPR BCL10 PDGFD TPSB2 METTL24 FCN3 B4GALT6 ADAMTSL2 GAS6 PGLS SPOCK3 PRSS57 TSG101 SIGLEC14 CXCL5 SERPINA1 ECI2 MSMP DKK3 SEZ6L ARL4D LILRB1 IGFBP6 ADH7 POSTN CSGALNACT2 CROT GPC6 CHGB BST1 C1orf56 REG1B REG4 AIF1L GLRX2 FABP4 CREG1 OLFML3 CXCL12 RSPO4 C4BPA CST7 IL18R1 NCAM1 PMM1 CLEC1B LGR5 FABP2 CNTN2 IDO1 CNRIP1 KIRREL2 CARHSP1 CRABP2 TXNDC12 ALDH3A1 LPO IL1RN CCL19 LRIG3 SERPINA9 NPL F2 FRZB FCMR PIK3CG DDC APOL1 VOPP1 EPHA10 LILRA5 UBASH3B ASIP SORCS1 PZP KLK3 IGFBP7 PTHLH PF4 PLXDC2 POFUT1 CEL RPS6KA1 XXYLT1 INHBB PRSS2 GLIPR2 GZMK CR2 FMOD LRP8 CHI3L2 NDE1 CETN3 GSR PLCG1 COL15A1 CXCL1 ITIH2 CPM ACBD7 PSG4 IL2RA NOG OLFM2 LTF PCOLCE PLXNC1 PDGFC NTF3 SAR1A IL1R1 HNRNPAB SPINK1 ARG2 GPX7 ARG1 NUDCD3 MATN2 MTHFSD HSPG2 CD33 TXNDC15 C8G PDGFRL MSMB MMP19 SUB1 SPOCK2 ARHGAP45 S100A14 STIM1 MMP16 EFEMP1 INSR TNFRSF21 UROD FAIM THBS2 NQO1 UCMA HOMER2 NCAM2 APOL3 UST CCL4L1 CTSV MAGI2 TNFAIP8 RNASET2 CCL8 F11 NIT2 CD55 GHR LRRTM2 HPCAL1 GP1BA DDT MIF APLP2 PCSK2 CARD9 ROR2 ADIPOQ ANGPTL1 PLAUR MATN4 CD200 CTSD TFPI2 G3BP1 PSAPL1 GFRA1 MDGA2 GCLM PAK4 AKR1D1 PYY AKR1B1 MLYCD ALAD BPHL MIA CCS KLK10 DCTD FCGR2A SLAMF6 IFNLR1 PCSK1 SIGLEC7 CCL23 ARSB AKR1A1 PIGR C5 XRCC4 ZYX DSCAM SEPTIN11 CYB5D2 MANF IL22RA2 ADAM22 SEMA4D SIGLEC12 WFDC1 CLEC4C PTGR1 REG1A AARS1 NAGPA DECR2 CASP3 LECT2 CSRP1 TCEA2 PLTP SLITRK3 RAP1GDS1 PENK HS6ST1 IDH1 CRP PTPRJ SULT1C2 EPHA2 C6 VSIR FCRL1 IFNGR1 TFF3 LCN1 HS3ST3B1 MANSC1 UROS PKLR CHST15 IL20RA VWA2 PSG9 LGALS3BP UGT1A6 CD163 GREM2 SERPINB5 PPIC FOXO3 CD72 TPP1 CAT MCEE SPHK2 DUT ECHS1 GPT SPON1 PXYLP1 S100A9 SNAP29 ST3GAL6 VTA1 RAB2A RNASE3 KLKB1 SNCA SH3GLB2 BIN1 ELANE CD109 PROC DNAJC30 SEMA6A ST8SIA6 GSTA1 ASAH2 CD160 ST6GALNAC6 CNPY3 MAPRE2 TLR1 GPC1 CA8 HBZ IDI2 KLK8 GZMB CYB5R2 CHST11 RARRES2 LILRA6 ARB2A MANEA MOB1A SERPINB8 CTSB GORAB CDH5 KLK12 NTRK3 CCL15 RCN1 CCDC126 CRIPTO CHST12 HEXIM2 KLK7 IL12RB1 CCN4 GSTM1 TFRC BRSK2 RFK SELL ACAA1 CA3 CERT1 ENPP6 IGF1R MDK JAG1 CAMK2D CCM2 RPN1 ASL PDCD6IP TMEM132D SPINK4 ALKBH3 CXCL9 HAVCR2 ADGRE2 CTSF CAMP THBS3 HSPA13 ARPC1B TNFAIP6 EFNA3 SPINT3 MPPED2 KNG1 CLEC3B CHGA B3GLCT KLB HMGCS2 THG1L DNER ADH1A LARGE1 KRT20 HTRA1 ADH4 RTN4IP1 PFKM SERPINA4 PSMB4 NDST1 ENTPD5 SEMA3E LILRA4 GDI2 MAX SEMA4C FAM162A SERPING1 S100A12 TCL1A EIF2B1 OMD MXRA7 IDUA PROK2 PSG7 PTEN CACYBP EPHA5 USP15 ITIH3 LRRC4B INSL5 CALCOCO2 EIF1AD ESM1 COL6A2 GCA APRT C1QL1 DTD1 NBL1 SVEP1 TIMP3 CRYZ SIRPB1 QDPR ERAP2 CX3CL1 DCXR NFASC MASP1 CCL14 ACAT2 MRC2 SULT2A1 CD8A LGALS9 PLXNA4 BMP1 LRRC15 ST13 OAF CXCL10 ENPP5 SLITRK5 RGS18 PRXL2A PAM AKR7A3 CPZ MET ROR1 ACOT13 SFRP1 FCER2 NMT1 MTMR6 CD5L KDR COMP NRXN3 IL18RAP TNFRSF1B NT5E CHRDL2 STX1A NNMT BPIFB1 IBSP CST1 SMAD1 DNAJB1 CR1 PGM2 HEXIM1 AMIGO2 BCAN PCYOX1 ENPEP GSTM3 GSTP1 CRELD1 CST4 PLA2R1 AKR1C3 CHIT1 GPC5 PRDX6 SELP POLI LAP3 BOLA3 IFIT3 TF DHX58 CST6 CPB1 CPLX1 ETFA MYOC EGFR SFTPB CNTNAP2 HMBS NQO2 FAM171B GOLM1 ABLIM3 ITIH4 SECTM1 EFNA5 LGALS3 GNMT HP SYT11 DNAJA4 TGFBR3 DEF6 MARK3 PYGL SLIT2 RFESD DEFB4A ECM1 NT5C3B MGAT4C PLAU CDON XCL2 GNPNAT1 CPQ TALDO1 SERPINA11 H6PD CFHR2 MST1 EPHA4 GDF7 EPHB2 TNFSF13B LGALSL LYPLAL1 HSP90B1 EDAR CHCHD10 ENG AGT DSC2 MAP2K1 ENGASE ASRGL1 MAPK3 EREG B3GNT2 TXNDC5 BLVRB ST3GAL1 PRMT3 STAMBPL1 CPNE1 THBS1 AZGP1 IRF3 MINPP1 PLOD2 ACYP2 SUMO3 ITIH1 ITPA CYRIB CRADD PLXNB2 LAYN TPSAB1 PDLIM4 VWA1 ADK HMG20A CSF2RB CTSS GLRX APOA1 WFIKKN2 SPHK1 SNUPN UBXN2B AP2A2 CFHR1 VWC2 APOC3 GALNT13 TIMP4 MAN1A2 CBLN4 CSK NMRAL1 SH3BGRL3 FSTL4 OMG GMFG C1R SFTPD MCF2L TNFSF15 MESD LEAP2 MAP3K3 ASPH NT5C PPP2R5A GAPDH COCH MMP10 TRIO FAM20A PREP SMOC1 TGM3 SIRPA CEACAM8 RRM1 CNN1 MFAP4 PCOLCE2 QSOX2 SRL TNFSF14 ENTPD1 DEFB1 COL2A1 LCT SOSTDC1 RARRES1 REG3G DOK2 AP1G2 IGF2R LIPN ARSK NAPG RPIA VIT F5 VWF PLXNA1 MMP7 APOB DPP7 PDE5A CHST9 VEGFA FABP1 GFRA2 LRRC4C WARS1 GLTPD2 CXCL16 CHAD ENPP2 MAPK12 B4GALT2 CALB2 DLD RAD51D SPARCL1 SPINK5 PPIE CHMP2B NECTIN2 SAT2 SORD SCUBE3 C7 TRIM3 BPGM HGFAC NPW LEPR LGMN DUSP28 KIAA1549L ALDOC CD300A PLCG2 FGR GC NISCH CA13 GALNT3 MTHFS ARF4 ICAM5 TREML1 PECR MFAP2 C1S RAB6B IGFBP1 AKR7A2 GNPTG CPLX2 NECTIN4 IGSF3 LRIG1 MMP12 CHI3L1 KLK14 DDOST HDHD2 OXSM UBLCP1 ACBD6 FBLN5 PRPSAP1 LCN2 ANG DOC2B PDGFRA NELL1 P4HB PDCD5 BOC MFNG PELO BPNT1 MSR1 IL1R2 DNAJB11 GMDS CMPK1 MDGA1 FOLR3 LILRB2 RBP1 HDHD3 PPFIA1 PDE3A OLFM1 TESC TNFRSF6B CYB5A SV2A NEO1 ARHGAP25 LAMC2 GLCE ANGPT2 RIGI TPST2 BID LRP12 GLUL CDHR5 LGALS4 ALDH1A1 PCSK9 TARS1 WIF1 F13B PTN MGP MTPAP LMAN2L ROBO1 IGDCC4 TMEM106B GLRX3 RIDA ACAP2 CD209 ABL2 YWHAB SCGN SPINT1 KCNAB2 POLM FHIT NOTCH3 MTFR1 AGFG1 NTN4 HK2 STAT3 SOST CKMT1A CLSTN2 EPHA1 CCL27 NME2 ANXA2 EVL MAPK8 GPNMB RALB HSPB1 IL17RA CILP2 PRSS3 CBL SEMA3G B4GALT1 RBP7 RSPO3 AS3MT RGMB FGFRL1 SOD3 FUT8 ACP6 NCR1 CTSO IL1RAP CBR1 UBE2N TGM2 C1RL CA11 ARRB1 ADGRF5 PARK7 IL17RD PLD3 CST2 VIM SPART MDH1 TAPBPL ISG15 HPSE FASN SFRP4 TIRAP SERPINH1 PRSS1 ACOT8 APCDD1 CD59 IL11RA CEMIP2 LOXL3 MRC1 EGFLAM RAB31 NME4 SERPINA10 PDE4A NADK HGF PRKCSH IDI1 HMOX1 SCUBE1 TWSG1 IGSF8 PTGFRN COL6A1 TMEM132C TTL IHH IL10RB MGAT4B CASS4 GZMA DAPK2 EMILIN3 C3 SRA1 SMAP1 ISOC1 UNC5D B3GALT6 MYO6 PKDCC ENPP7 ASF1A NLGN2 FOXJ2 CRTAM NTRK2 SAA2 TAX1BP3 CSF1R NAXE GNRH2 BOLA1 LDHC NMB PTPRS CADM1 ADAMTSL1 SERPINA12 CNDP1 SIRPG ADH1C ATOX1 FCGR2B TNC IL6R TIE1 MYOM2 SDSL ASGR1
